Paper: PMC4559080
Gene lists read by software from the paper's tables and supplementary files (Rummagene). Names were converted to human gene symbols, whatever the organism studied; row order is not kept.

Column: v1.xml-Table_1-Gene_Name
Genes (6): DERL2, EMC2, EMC3, SEL1L, UBE2G2, UBE2J1
